Paper: PMC12573822
Source: Rummagene, which extracts columns of genes from supplementary tables. Genes are given as human symbols even where the study used another organism, and not in the table's order.

Column: 13073_2025_1565_MOESM2_ESM.xlsx-Table_S1-Table_S1_APL_AML_mutations_variants_APL_cytogenetics_information
Genes (15): PHF6, FLT3, IDH2, NRAS, NPM1, RUNX1, TET2, CEBPA, BCOR, WT1, KRAS, SRSF2, DNMT3A, STAG2, CUX1

Column: 13073_2025_1565_MOESM2_ESM.xlsx-Table_S1-Unnamed_24
Genes (24): DNMT3A, SMC1A, ZRSR2, STAG2, ATRX, IDH2, JAK2, WT1, GATA2, DDX41, NRAS, CUX1, KIT, PHF6, FLT3, NPM1, RUNX1, PTPN11, ASXL1, NOTCH1, BCOR, SH2B3, KRAS, RAD21

Column: 13073_2025_1565_MOESM2_ESM.xlsx-Table_S2-Unnamed_18
Genes (68): HLF, HNF1A, JUNB, SATB1, EGR2, FOXA1, MYOD1, ELF1, ZFX, CLOCK, TFEC, RBPJ, FOSL2, FOXJ3, HAND2, JUND, HESX1, FOXA3, ERG, NFIL3, ARNT2, ZIM3, KLF10, NANOG, HSF1, XBP1, TBP, MAX, ZNF3, STAT1, FOXO6, FOXE1, CEBPE, FOXO3, SP9, ZBED5, HAND1, ZNF41, GABPA, BATF3, CUX1, JUN, FOXG1, TEAD4, NFE2, HNF1B, ELF2, FOXP2, FOXP1, ETV2, MYCN, ATF4, FOSL1, TEAD3, FOXI1, FLI1, TCF21, LEF1, EGR3, ELF4, FOXJ2, RUNX1, LMX1B, FOXO4, ZNF24, SOX2, E4F1, SOX17

Column: 13073_2025_1565_MOESM2_ESM.xlsx-Table_S2-Unnamed_23
Genes (108): POU2F3, FOXO3, ELF4, ZIM3, ZNF354A, ZNF267, ARID1A, GABPA, ZNF316, FOXA1, ZNF436, ZNF765, ZNF610, POU2F1, ZBED5, EGR3, HOXA11, ZNF205, ETV2, ZNF75A, ZNF530, FOXJ3, HNF1B, HOXB3, POU4F3, SATB1, ONECUT2, ZNF3, HNF1A, NFIL3, FOXO6, RBPJ, FOXG1, JUN, FOXO4, NANOG, CEBPE, HOXC9, ZNF585B, FOXP2, MYCN, LEF1, FOSL1, ZFX, ELF1, ARNT2, FOXA3, HOXC10, NFE2, TBP, ZNF189, HESX1, HAND2, CUX1, HOXD13, ZNF24, TFEC, SOHLH2, ZBTB14, FOXJ2, FOXE1, CREB3L1, NKX6-1, ZNF350, MYOD1, BATF3, E4F1, POU3F1, HOXA9, ZNF124, EGR2, KLF10, FOXI1, MGA, ERG, LMX1B, ZNF281, ZKSCAN1, ELF2, ZNF584, TEAD4, TEAD3, RUNX1, HSF1, ZNF564, FOSL2, MAX, SOX2, CREB3L4, ZNF582, JUND, ZNF41, HAND1, DMRTB1, ZNF211, JUNB, XBP1, SOX17, TCF21, ATF4, ZNF484, STAT1, HLF, SP9, CLOCK, FLI1, FOXP1, ZNF664
